Paper: PMC10806268 (part 7 of 167)
Source: Rummagene, which extracts columns of genes from supplementary tables. Genes are given as human symbols even where the study used another organism, and not in the table's order.

Column: mmc5.xlsx-h_all_v2022_1_Hs_symbols-Unnamed_69
Genes (2363): AASDH, ABAT, ABCA12, ABCA2, ABCA3, ABCA7, ABCB11, ABCB7, ABCC8, ABCD1, ABCG1, ABCG4, ABL1, ABTB2, ACACB, ACAD8, ACADVL, ACAT2, ACE, ACE2, ACKR2, ACOD1, ACOT12, ACOT7, ACOX2, ACP3, ACSBG2, ACSL3, ACSM2A, ACSM2B, ACTN4, ACVR1, ACVR2A, ACVRL1, ADAM10, ADAM18, ADAMTS13, ADAMTS15, ADAMTS18, ADAMTS7, ADAMTS9, ADCY2, ADCY3, ADCY6, ADD1, ADGRB1, ADGRF1, ADGRG6, ADH7, ADIPOQ, ADIPOR1, ADM, ADORA2A, ADRA1A, ADRA2A, ADRA2C, ADRB3, AEBP1, AGAP1, AGO1, AGO2, AGO4, AGPAT2, AGR2, AGT, AGTRAP, AHCYL1, AHR, AICDA, AIG1, AJUBA, AK2, AKAP13, AKAP5, AKR1B1, AKR1C2, AKT1, AKT1S1, AKT2, ALAS2, ALCAM, ALDH1A1, ALDH1A2, ALDH1A3, ALDH3A2, ALDOA, ALOX12, ALOX5, ALPI, AMBRA1, AMD1, AMH, AMHR2, AMPD3, ANAPC1, ANAPC10, ANAPC11, ANAPC2, ANG, ANGPT1, ANGPT2, ANGPTL3, ANK2, ANKLE1, ANKRD53, ANLN, ANO4, ANO6, ANO9, ANPEP, ANTKMT, ANXA1, ANXA2, AOC2, AP1B1, AP1G1, AP1S2, AP1S3, AP2A1, AP2A2, AP3B1, AP3B2, AP3D1, AP3M2, APAF1, APCS, APEX1, APOA1, APOA2, APOB, APOBEC1, APOC1, APOC2, APOC4, APOE, APOM, APP, APPL1, APTX, AQP1, AQP4, ARC, ARFGAP2, ARFGEF1, ARG1, ARHGAP1, ARHGAP22, ARHGAP44, ARHGAP6, ARHGDIA, ARHGEF12, ARHGEF19, ARHGEF28, ARID1A, ARID2, ARID3C, ARID5A, ARL1, ARL13B, ARL4C, ARMC5, ARNT, ARPP19, ARR3, ARRB2, ASB5, ASCC1, ASCC3, ASCL1, ATAT1, ATF2, ATG13, ATG14, ATM, ATP11C, ATP12A, ATP13A2, ATP1B2, ATP2A2, ATP5F1A, ATP5F1B, ATP5MC1, ATP5ME, ATP6V0A2, ATP6V0B, ATP6V0C, ATP6V0E1, ATP6V1A, ATP6V1H, ATP7A, ATP8A2, ATP9B, ATRX, AURKB, AVP, AVPR1A, AVPR1B, AVPR2, AWAT2, AXIN2, AXL, AZGP1, AZI2, AZU1, B3GNT2, B4GALNT2, B4GALT1, BAG3, BAG6, BAIAP2, BAK1, BAX, BBS2, BCAS3, BCHE, BCL11B, BCL2, BCL2L2, BCR, BGLAP, BGN, BIN1, BIRC3, BIRC5, BLID, BLK, BLNK, BLOC1S1, BMI1, BMP10, BMP2, BMP4, BMP5, BMP6, BMP7, BMP8A, BORCS8, BPGM, BPI, BRCC3, BRD7, BRD8, BRSK2, BST2, BTC, BTK, BTN2A1, BTRC, C11orf65, C1QA, C1QTNF12, C2CD4A, C3, C5AR2, C9orf72, CA7, CACNA2D1, CACNA2D4, CACNB2, CACNG4, CACTIN, CACUL1, CADM1, CADM4, CALB1, CALCR, CALM1, CALM2, CALM3, CALR, CALR3, CAMK1D, CAMK4, CAMKK2, CAMTA2, CANT1, CAP1, CAPG, CAPN10, CAPN2, CAPZA1, CARD18, CARM1, CASK, CASP1, CASP2, CASP3, CASQ1, CATSPER2, CAV1, CAV3, CBARP, CBFA2T3, CBFB, CBL, CBR1, CBS, CBY1, CCBE1, CCDC3, CCDC69, CCDC85B, CCKBR, CCL11, CCL14, CCL19, CCL21, CCL5, CCL7, CCN1, CCN2, CCN4, CCNB1IP1, CCNB2, CCND2, CCND3, CCNYL1, CCR1, CCR3, CCR6, CCR8, CCSER2, CCT6A, CCT7, CD1A, CD2, CD274, CD28, CD34, CD40, CD40LG, CD44, CD5L, CD74, CD83, CD86, CD9, CD99L2, CDA, CDC42, CDC42EP1, CDC42EP5, CDC6, CDH13, CDH17, CDK1, CDK13, CDK2, CDK4, CDK5R1, CDK5RAP1, CDK5RAP2, CDK6, CDK7, CDK9, CDKL5, CDKN1B, CDKN2A, CDKN2D, CDKN3, CDON, CDX2, CEACAM6, CEBPE, CECR2, CELF3, CENPC, CENPF, CENPI, CENPO, CENPV, CEP250, CEP43, CEP72, CERKL, CFAP61, CFH, CGA, CGAS, CHAT, CHCHD10, CHCHD3, CHD7, CHEK1, CHGA, CHMP2A, CHMP3, CHMP4A, CHMP4B, CHMP4C, CHMP5, CHMP7, CHP1, CHRM4, CHRM5, CHRNA10, CHRNA3, CHRNA4, CHRNB4, CHRND, CHST2, CHST3, CHUK, CIB1, CIDEA, CIDEC, CIMAP3, CISH, CLASP1, CLASP2, CLCN1, CLCN2, CLCN4, CLDN1, CLDN10, CLDN5, CLDN8, CLEC14A, CLEC16A, CLEC4G, CLEC5A, CLIC2, CLIC5, CLIP3, CLK3, CLN5, CLOCK, CLSTN2, CLSTN3, CLTA, CLTB, CLU, CLVS1, CMA1, CMKLR1, CNGA2, CNMD, CNOT3, CNTF, CNTN6, CNTRL, COG1, COL10A1, COL13A1, COL16A1, COL1A1, COL22A1, COL4A4, COMT, COP1, COPA, COPS2, COPS5, CORO1C, COX4I1, COX6B2, COX7A2, COXFA4, CPAP, CPLANE2, CPLX1, CPLX3, CPNE3, CPQ, CPSF6, CR1, CRABP2, CRACD, CREB1, CREB3L3, CREM, CRLF1, CROCC, CRX, CRY2, CRYM, CSDE1, CSF1R, CSF2, CSF3, CSGALNACT1, CSH1, CSHL1, CSK, CSNK1A1, CSNK2A1, CSNK2A2, CSNK2B, CSPG5, CST11, CST3, CST7, CSTA, CSTB, CTCF, CTDNEP1, CTDP1, CTH, CTLA4, CTNNA1, CTNNA2, CTNS, CTRC, CTSA, CTSC, CTSK, CTSL, CTSS, CTSV, CUTC, CX3CR1, CXCL1, CXCL12, CXCL13, CXCL2, CXCR4, CYBA, CYBRD1, CYCS, CYGB, CYLD, CYP19A1, CYP1A1, CYP1B1, CYP27A1, CYP2C18, CYP2D6, CYP2E1, CYP3A4, CYP4A11, CYP4F2, CYP4F3, CYREN, CYRIB, DAB2, DAB2IP, DAG1, DAGLA, DAPK1, DAZ1, DBF4, DBN1, DBR1, DCANP1, DCC, DCD, DCLK2, DCLRE1B, DCTN1, DCTN5, DCTN6, DCTPP1, DDIT4, DDOST, DDT, DDX17, DDX39B, DDX3X, DDX3Y, DDX41, DDX6, DECR1, DEFB103A, DEFB114, DEFB126, DEFB131A, DEFB4B, DEK, DENND2A, DENND3, DENND5A, DGAT2L6, DGKD, DGLUCY, DHCR24, DHFR, DHODH, DHX9, DIAPH1, DICER1, DIP2A, DISC1, DIXDC1, DLG1, DLG5, DLL4, DLX2, DMD, DMRT1, DMTN, DNA2, DNAH8, DNAJA1, DNAJB1, DNAJC11, DNAJC6, DNM3, DNMT1, DNPEP, DOCK2, DOCK8, DPM3, DPP4, DPP7, DPY19L1, DPY19L2, DPYD, DPYSL2, DRC4, DRD1, DRD2, DRD3, DROSHA, DSCAM, DSN1, DST, DTX3L, DTX4, DUOX1, DUS1L, DUSP1, DVL1, DVL2, DYNC1LI1, DYNC2H1, DYNC2I2, DYRK2, E2F1, E2F2, E2F7, ECD, ECHS1, ECI1, ECPAS, EDN1, EDN2, EDNRA, EDNRB, EEF1AKMT4-ECE2, EEF2KMT, EFNA1, EFNB1, EFNB2, EGFLAM, EGFR, EGLN1, EGLN2, EGR1, EGR2, EGR3, EGR4, EHD1, EHMT1, EIF2A, EIF2AK4, EIF2S3, EIF3D, EIF4A2, EIF4E, ELANE, ELAVL4, ELK1, ELL, ELOVL5, EMCN, EMD, EME1, EMILIN1, EMP2, ENDOG, ENG, ENO1, ENO2, EOMES, EP300, EPB41, EPGN, EPHA2, EPHA3, EPHA4, EPHA5, EPHB1, EPHB2, EPHB3, EPHX2, EPO, EPS15, EPS8, EPS8L1, ERBB4, ERBIN, ERCC2, ERF, ERFE, ERI2, ERLIN2, ERN2, ERP44, ESM1, ESRRA, ETFDH, ETNK1, ETS1, ETV2, EXO1, EXOC2, EXOSC2, EXT1, EXTL2, EYA4, EZH2, F11R, F2, F2R, F7, FA2H, FABP5, FADD, FADS3, FAF1, FAF2, FAH, FAM20A, FANCA, FANCC, FANCD2, FASLG, FASTK, FAT3, FAXDC2, FBH1, FBP1, FBXL20, FBXO11, FBXO22, FBXO31, FBXO5, FBXO6, FBXW11, FBXW7, FCER1A, FCER1G, FCER2, FCGR2B, FCHO1, FCHO2, FCN1, FCRL1, FERRY3, FES, FFAR4, FGA, FGB, FGD3, FGF1, FGF10, FGF13, FGF17, FGF18, FGF2, FGF3, FGF4, FGF7, FGF8, FGFR2, FGG, FGR, FHL1, FIG4, FIS1, FITM2, FKBP4, FKBP6, FLG, FLNA, FLRT2, FLRT3, FMN1, FMO1, FMR1, FN1, FOLR1, FOS, FOXA1, FOXC2, FOXD1, FOXF1, FOXG1, FOXM1, FOXN4, FOXO3, FOXP1, FOXP3, FOXRED1, FRMD7, FRS2, FSCN3, FSHB, FSTL1, FTCD, FTCDNL1, FTH1, FUNDC1, FUT8, FUT9, FXR1, FXYD1, FYN, FZD10, FZD2, FZD4, FZD6, GAB3, GABARAPL1, GABARAPL2, GABRA2, GABRQ, GABRR3, GADD45A, GAP43, GAPDH, GART, GAS6, GATA1, GATA2, GATA3, GATA4, GATA5, GBA1, GBA3, GBE1, GBF1, GCG, GCGR, GCH1, GCNT1, GDE1, GDF10, GDI2, GFRA3, GGA1, GGA3, GH1, GHRHR, GHRL, GIGYF2, GIMAP7, GINS2, GIT1, GJB6, GJD3, GLI3, GLIPR1L1, GLP1R, GLP2R, GLRA2, GLS, GLUL, GLYR1, GMEB1, GMNN, GNA13, GNAT2, GNB1, GNB4, GNB5, GNG10, GNG12, GNG3, GNG4, GNGT2, GNMT, GOLGA8S, GOPC, GPAA1, GPC3, GPC5, GPD1L, GPER1, GPLD1, GPNMB, GPR137B, GPR153, GPR15LG, GPR171, GPR27, GPR35, GPR4, GPRC5B, GPSM2, GRB10, GRB2, GREM1, GRHL2, GRIA1, GRID2, GRIK4, GRIK5, GRIN1, GRIN2B, GRIN3A, GRIP2, GRM2, GRXCR2, GSDMD, GSG1L, GSK3A, GSTP1, GSTZ1, GTF2A1, GTF2B, GTF2F1, GTF2H2, GTF2H2C, GUCA1B, GUCY1A2, GUCY1B1, GYPC, H1-5, H2AC14, H2AC18, H2AC19, H2AC21, H2AC4, H2AC8, H2AX, H2BC12, H2BC13, H2BC15, H2BC17, H2BC21, H2BC5, H2BC6, H3-3A, H3C11, H3C13, H3C14, H3C4, H3C8, H4C1, H4C11, H4C15, H4C2, H4C3, H4C4, H4C6, H4C9, H6PD, HABP4, HADHB, HAND1, HAP1, HARS1, HAT1, HBA1, HCK, HCLS1, HCN3, HDAC1, HECW2, HELZ2, HERC1, HEY2, HGF, HHLA2, HIP1, HIPK1, HLA-A, HLA-B, HLA-DQA1, HLA-DQB1, HLA-DRB1, HLA-DRB5, HMG20B, HMGB1, HMGCS2, HMGN3, HMOX1, HMX3, HNRNPAB, HNRNPH2, HNRNPL, HNRNPU, HOXA10, HOXA3, HOXA9, HOXD9, HPN, HPRT1, HPS5, HRC, HRH3, HS3ST2, HS6ST2, HSD17B2, HSD17B3, HSP90AA1, HSP90AB1, HSPA13, HSPA14, HSPA1A, HSPA1L, HSPA6, HSPA8, HSPG2, HTATIP2, HTD2, HTR2B, HTR3C, HTR3D, HTRA2, HTT, HUS1, HUS1B, HUWE1, HYAL2, IBTK, ICAM5, ID1, ID2, ID4, IDE, IDO1, IFIT1, IFIT5, IFNA1, IFNA10, IFNA16, IFNA2, IFNA21, IFNA7, IFNG, IFNGR2, IFT20, IFT27, IFT52, IFT80, IFT81, IGF1, IGF1R, IGF2BP1, IGF2BP2, IGF2BP3, IGFBP1, IGFBP2, IGFBP3, IHH, IKBKB, IKBKE, IKBKG, IL10, IL10RA, IL12B, IL12RB2, IL15, IL17B, IL17F, IL17REL, IL18, IL1R1, IL21, IL2RA, IL3, IL33, IL33R, IL36RN, IL4, IL4I1, IL6, IL6R, IL7, IL9R, ILRUN, IMPACT, IMPG1, INA, INCENP, INHA, INHBA, INO80C, INO80E, INPP5K, INSIG1, INSIG2, INSR, INTS1, IPO5, IQGAP3, IRAK1, IRAK3, IRAK4, IRF4, IRF9, IRS1, IRS2, ISYNA1, ITFG2, ITGA2, ITGA4, ITGA6, ITGA8, ITGAV, ITGAX, ITGB1, ITGB3, ITGB3BP, ITGB8, ITIH4, ITPA, ITPKA, ITPR2, IVD, JAM3, JPH2, JTB, JUN, JUNB, JUP, KANSL1, KANSL3, KASH5, KAT2B, KAT5, KAT6A, KCNA1, KCNA5, KCNB1, KCNC1, KCND2, KCNE5, KCNH2, KCNH3, KCNIP2, KCNJ12, KCNJ13, KCNJ2, KCNJ8, KCNK2, KCNK4, KCNMB1, KCNQ1, KCNQ3, KCNT2, KCNV2, KDELR1, KDELR2, KDM1A, KDM4D, KDM6B, KHDRBS1, KHDRBS2, KIF11, KIF18A, KIF20B, KIF26B, KIF2C, KIFAP3, KIN, KIR3DL1, KLHL3, KLHL41, KLK3, KLK7, KLK8, KLRC4, KLRD1, KMT2A, KMT2B, KMT5A, KMT5B, KMT5C, KPNA3, KPTN, KRAS, KRT1, KRT18, KRT83, KRTAP5-8, KRTAP6-3, L1CAM, LAG3, LAMA2, LARP1, LBX2, LCE3A, LCMT1, LDHA, LDLR, LEF1, LEFTY2, LEMD3, LEPR, LFNG, LGALS3BP, LGALS9, LGMN, LHCGR, LHX1, LHX3, LHX5, LHX6, LIG1, LILRA2, LILRB3, LIMK1, LIMS2, LIPC, LIPN, LMAN1, LMAN2L, LMNA, LMOD1, LMOD3, LOC102723407, LONP2, LOXL1, LOXL2, LPAR3, LPCAT1, LPCAT3, LPCAT4, LPL, LRGUK, LRIF1, LRP1, LRP2, LRP3, LRRC10, LRRC14, LRRC26, LRRC43, LRRC8C, LSM11, LSM6, LSM8, LTA4H, LTBR, LTC4S, LTK, LTV1, LY96, MACC1, MAD2L2, MADD, MAFB, MAG, MAGED1, MAGOH, MAML3, MAN2A1, MAP1A, MAP2K2, MAP2K5, MAP3K5, MAP3K7, MAPDA, MAPK1, MAPK10, MAPK11, MAPK13, MAPK14, MAPK3, MAPK7, MAPK9, MAPKAPK2, MAPKAPK5, MAPRE1, MAPT, MARCHF7, MASP2, MAT1A, MAT2A, MBD6, MBIP, MC4R, MCEE, MCF2, MCL1, MDM2, MDM4, MED1, MED10, MED17, MED22, MED7, MEGF8, MEIOB, MEN1, MERTK, MESP1, MESP2, MET, METRNL, METTL15, MFF, MIA3, MICALL2, MID2, MIDN, MIEF1, MIER1, MIF4GD, MINDY1, MIP, MISO1, MITD1, MIXL1, MKS1, MLXIPL, MMP2, MOXD1, MPDU1, MPP7, MPPE1, MRE11, MRGBP, MRGPRX2, MRNIP, MRPL2, MRPL41, MRPL54, MRPS22, MRPS30, MRPS9, MSH2, MSH3, MSMB, MSN, MSTN, MT-CO1, MT-ND3, MT-ND4L, MT1F, MTA2, MTAP, MTCH1, MTCH2, MTFMT, MTHFD2, MTNR1B, MTOR, MTPN, MTR, MTREX, MTRFR, MTSS1, MVK, MXRA8, MYB, MYD88, MYH10, MYH14, MYH8, MYH9, MYL2, MYL3, MYL4, MYL6, MYLK, MYLK3, MYO1C, MYO3B, MYO5A, MYO6, MYOC, MYOD1, MYOF, MYOZ1, MYRIP, N4BP2L2, NAGPA, NANOS2, NAPB, NAPEPLD, NAPRT, NBEA, NBR1, NCAPD3, NCBP2, NCF1, NCK2, NCKAP1L, NCOA1, NCOA7, NCSTN, NDEL1, NDN, NDNF, NDST4, NDUFA3, NDUFA9, NDUFB10, NDUFB2, NDUFC2, NDUFS2, NDUFS3, NDUFS7, NECTIN1, NEDD1, NEDD9, NEK2, NEK3, NEK7, NES, NEU1, NF1, NFRKB, NFS1, NFYB, NISCH, NIT2, NKD2, NKIRAS1, NKIRAS2, NKX6-1, NLGN3, NLRP12, NLRX1, NME4, NNMT, NOCT, NODAL, NOG, NOM1, NOMO1, NOP53, NOP58, NOS1AP, NOS3, NOTCH1, NOTCH2, NOTUM, NOX1, NOX5, NPAS2, NPHP1, NPHP4, NPM1, NPPA, NPR1, NPSR1, NPY1R, NR1H4, NR2C2, NR3C1, NR4A2, NR5A2, NRG1, NRG3, NRN1L, NRP2, NSG1, NSL1, NSMCE1, NSMCE3, NSUN5, NTN1, NTN3, NTN5, NTRK2, NTRK3, NTSR1, NUDT3, NUMA1, NUP133, NUP205, NUP210, NUP35, NUP43, NUP85, NUP88, NUPR1, NXNL2, OAS2, OCRL, OGG1, OGT, OLFM1, OMA1, OPHN1, OPN1LW, OPRD1, OPRK1, OPRL1, OR10AD1, OR13C4, OR14L1, OR1A2, OR1D2, OR2A14, OR2F2, OR2M4, OR2Y1, OR4K14, OR52B4, OR5T3, OR7A17, OR8H3, ORC2, ORMDL3, OS9, OSBPL3, OSBPL5, OSBPL7, OSBPL8, OSR1, OSR2, OTX2, OXTR, P2RX3, P2RX4, P2RX5, P2RY1, P2RY11, P2RY12, P3H3, PACSIN2, PAK1, PAK2, PALLD, PAN2, PAQR7, PARD3B, PARK7, PARP14, PARP9, PAX6, PAXIP1, PCDH17, PCGF2, PCGF5, PCLO, PCSK5, PCSK6, PDCD10, PDE2A, PDE4B, PDE4D, PDE9A, PDGFA, PDGFB, PDGFC, PDGFRB, PDHX, PDK3, PDK4, PDPK1, PDXP, PDYN, PEAR1, PECAM1, PEPD, PER2, PEX14, PEX5L, PF4, PFDN4, PFKFB1, PFKL, PFKM, PGAP1, PGBD1, PGF, PGM5, PI4KB, PIAS4, PIERCE1, PIGA, PIGC, PIGR, PIH1D1, PIK3C3, PIK3CA, PIK3CB, PIK3CD, PIK3CG, PIK3R1, PIK3R2, PIK3R3, PIK3R5, PIKFYVE, PINK1, PIP5KL1, PITPNM1, PIWIL2, PKD2, PKD2L1, PKHD1, PKIG, PLA2G15, PLA2G2C, PLA2G2D, PLA2G4F, PLA2G6, PLAG1, PLCB1, PLCB2, PLCD1, PLCG1, PLCG2, PLCL2, PLD1, PLD3, PLEC, PLEK, PLEKHA2, PLEKHA4, PLK1, PLK2, PLPPR5, PLSCR1, PLSCR4, PLXND1, PMAIP1, PML, PMP22, PNLDC1, PNLIP, PODXL, POFUT2, POGLUT1, POLA1, POLR2A, POLR2C, POLR2D, POLR2K, POLR3C, POLR3G, POLR3K, POPDC1, POR, POU4F2, PPARD, PPARG, PPARGC1B, PPFIA3, PPIA, PPIE, PPIP5K2, PPM1D, PPP1CB, PPP1CC, PPP1R10, PPP1R12A, PPP1R12B, PPP1R2C, PPP1R3E, PPP2CA, PPP2R2D, PPP2R5D, PPP3CA, PPP3CB, PPP4C, PPP4R3B, PRDM16, PRDM6, PRDM9, PRDX1, PRDX6, PREX1, PRICKLE2, PRIM2, PRKAA1, PRKAB1, PRKACA, PRKACB, PRKACG, PRKAG3, PRKAR1B, PRKAR2A, PRKCA, PRKCD, PRKCE, PRKCG, PRKCH, PRKDC, PRKG1, PRMT2, PROCR, PROX1, PRPF19, PRPF31, PRR16, PRSS36, PSAPL1, PSD4, PSEN1, PSMA1, PSMA3, PSMA6, PSMA8, PSMB3, PSMB4, PSMB5, PSMB8, PSMB9, PSMC2, PSMC3, PSMC6, PSMD12, PSMD13, PSMD2, PSMD7, PSMD8, PSMD9, PTBP1, PTCH1, PTEN, PTGS2, PTH, PTH2R, PTK2, PTK2B, PTK6, PTPN11, PTPN12, PTPN22, PTPN23, PTPRH, PTPRJ, PTPRO, PTPRS, PYCARD, PYGB, QRICH1, RAB11A, RAB11FIP5, RAB13, RAB1A, RAB20, RAB21, RAB24, RAB38, RAB3A, RAB3B, RAB40C, RAB5A, RAB8A, RABGEF1, RABIF, RAC1, RAC2, RAD52, RAF1, RAN, RAP1B, RAP2B, RAPGEF4, RARA, RARG, RARRES2, RASGRP2, RB1, RBFOX3, RBM15B, RBMS2, RBP4, RBPJ, RBX1, RC3H1, RC3H2, RDH16, RDX, REEP5, RELA, RELN, REM1, RERG, RFC3, RFX6, RGMA, RGS1, RGS14, RGS17, RGS2, RHBDD2, RHEBL1, RHNO1, RHOA, RICTOR, RIN1, RIN2, RIOK2, RIOK3, RIPK3, RIPOR2, RIT2, RMND1, RNASE11, RNASE12, RND1, RNF146, RNF19B, RNF2, RNF24, RNF34, RNF6, RNF8, RNFT1, RPA1, RPAP2, RPE65, RPEL1, RPF2, RPL26, RPL35, RPL7A, RPL8, RPL9, RPS12, RPS14, RPS15, RPS21, RPS4Y1, RPS6KB1, RPTOR, RRAD, RRAGC, RRM1, RRM2, RRM2B, RSPO1, RSU1, RTEL1, RUNDC1, RUNX1, RUNX2, RUVBL1, RXFP2, RXRA, RYR3, S100A10, S100A13, S100A8, S1PR1, SAA1, SAMD4A, SAP30BP, SATB2, SAXO1, SCARF1, SCIMP, SCLY, SCMH1, SCN1B, SCN2B, SCN3B, SCNN1B, SCO1, SCRIB, SCYGR8, SCYL1, SDC1, SDCBP, SDF4, SDHAF2, SDHB, SEC13, SEC22B, SEC23A, SEC62, SELENOK, SELENOT, SEM1, SEMA3A, SEMA3C, SEMA3D, SEMA3F, SEMA4D, SEMA6A, SENP2, SEPTIN2, SEPTIN4, SERINC2, SERPINA5, SERPINB4, SERPINB9, SERPINC1, SERPINE1, SERPINI2, SESN1, SESN3, SF1, SF3B6, SFN, SFRP2, SFRP4, SFTPD, SFXN2, SGCZ, SGF29, SGO2, SH2B1, SH3RF2, SHBG, SHH, SHISA6, SHISA7, SHLD3, SHMT1, SHPRH, SHROOM2, SIK1, SIK3, SIN3A, SIPA1L3, SIRT1, SIRT2, SIRT4, SIRT6, SIX3, SKI, SKIL, SLAMF8, SLC10A7, SLC12A5, SLC13A4, SLC15A2, SLC15A4, SLC16A11, SLC16A14, SLC16A3, SLC17A3, SLC17A6, SLC17A7, SLC1A5, SLC1A6, SLC1A7, SLC22A1, SLC22A2, SLC22A3, SLC24A1, SLC24A3, SLC25A22, SLC25A23, SLC25A33, SLC25A4, SLC25A41, SLC25A5, SLC26A8, SLC2A13, SLC34A3, SLC35B2, SLC37A4, SLC38A2, SLC38A3, SLC39A10, SLC39A14, SLC39A4, SLC44A1, SLC45A1, SLC45A3, SLC4A1, SLC4A5, SLC5A12, SLC5A6, SLC5A7, SLC5A8, SLC6A1, SLC6A14, SLC6A16, SLC6A5, SLC6A9, SLC7A11, SLC7A5, SLC7A8, SLC9A2, SLC9A8, SLC9C1, SLCO1B1, SLCO1B3, SLCO1C1, SLCO3A1, SLIT2, SLK, SLURP1, SLX1B, SMAD1, SMAD3, SMAD4, SMAD5, SMAD7, SMAD9, SMARCA4, SMARCAL1, SMARCB1, SMARCD2, SMARCD3, SMC3, SMC6, SMCHD1, SMO, SMPD1, SMPD3, SMR3B, SMURF2, SNAP23, SNAP25, SNAPIN, SNCA, SNCG, SNRNP70, SNRPA1, SNRPB, SNRPB2, SNRPC, SNRPD1, SNRPE, SNX2, SOAT1, SOCS1, SOCS4, SOD3, SORBS3, SOX10, SOX3, SOX9, SP1, SP7, SPAAR, SPACA4, SPAST, SPATA18, SPATA22, SPATA33, SPEM1, SPHK2, SPINK13, SPO11, SPON1, SPRED1, SPSB2, SPTA1, SPTAN1, SPTBN5, SPTLC1, SPTLC2, SRCAP, SREBF1, SREBF2, SRF, SRGAP2, SRPK2, SRSF3, SRSF4, SSRP1, SSTR4, ST3GAL2, ST3GAL3, ST3GAL4, STAC3, STAMBPL1, STAP1, STAT2, STAT3, STAT5A, STAT5B, STAU2, STBD1, STING1, STK25, STK3, STK35, STK39, STK4, STOM, STOML2, STON1, STOX1, STX5, STX8, STXBP1, STXBP2, STXBP3, STXBP4, SULT4A1, SUMF1, SUMO1, SUPT5H, SUV39H1, SUZ12, SV2A, SWAP70, SYK, SYN1, SYNPR, SYT12, SYT2, SYT5, SYT9, TAAR5, TAB1, TAB2, TACR1, TACSTD2, TADA3, TAF15, TAF5, TAF5L, TAF6, TAFA3, TAFA5, TAMM41, TAPBPL, TAS2R8, TAX1BP3, TBC1D10B, TBC1D16, TBL1X, TBP, TBX1, TBX2, TBX21, TBXA2R, TCAF2, TCEA1, TCF15, TCF7L1, TDO2, TDRD1, TECPR1, TEK, TERB2, TERF2, TESK1, TESK2, TEX264, TF, TFAP2A, TFAP2B, TFAP4, TGFA, TGFB1, TGFB3, TGFBR1, TGFBR2, THADA, THAP7, THBS1, THBS4, THOC1, THOC6, TIAL1, TICAM2, TIFAB, TIMM17A, TIMM9, TJP2, TK2, TLE5, TLR2, TLR4, TLR8, TM9SF2, TM9SF4, TMC6, TMCO1, TMED9, TMEM109, TMEM131L, TMEM164, TMEM165, TMEM170A, TMEM214, TMEM38A, TMEM64, TMOD1, TMOD3, TMSB15B, TMT1A, TNF, TNFAIP3, TNFAIP8, TNFRSF11B, TNFRSF14, TNFRSF1B, TNFRSF21, TNFSF11, TNFSF13, TNFSF13B, TNFSF14, TNFSF4, TNNI3, TNR, TOMM40, TOP1MT, TP53, TP53BP2, TP63, TPK1, TPR, TPRG1L, TRAF2, TRAF3IP2, TRAK1, TRAM1, TREM2, TREX1, TREX2, TRIB3, TRIM21, TRIM38, TRIM6, TRIM75, TRIML1, TRIOBP, TRIP6, TRMT10C, TRMT11, TRMT44, TRPC1, TRPM2, TRPM4, TRPV2, TRPV4, TRPV6, TRUB1, TSC1, TSC2, TSG101, TSHB, TSHR, TSKU, TSLIG3B, TSPAN8, TSPO, TSR3, TSSK2, TTK, TUB, TUBA1A, TUBA8, TUBB, TUBB2A, TUBB4A, TUBB4B, TUBB8, TUBD1, TUBGCP2, TULP1, TUT7, TWF1, TWF2, TWSG1, TXLNA, TXLNG, TXNIP, TXNL4A, TXNRD2, TXNRD3, U2AF2, UBA52, UBASH3B, UBB, UBC, UBD, UBE2N, UBE2NL, UBQLN1, UBQLN2, UBR5, UCHL5, UCK2, UCKL1, UCN, UCN3, UEVLD, UGT1A1, UGT1A3, UGT2B10, UGT2B4, UHRF1, UNC13D, UNC5D, UPF1, UPP1, USP34, USP51, USP9X, UTP20, UTS2R, VAMP2, VAMP7, VAPB, VASN, VAV2, VAX1, VCAN, VDR, VEGFA, VKORC1, VPS28, VPS41, VPS4A, VPS72, VRK3, VTN, WARS1, WASF3, WASHC2A, WASL, WBP1L, WDR19, WDR45, WDR45B, WDR6, WDR77, WDTC1, WEE2, WFDC1, WFDC11, WFDC9, WFIKKN1, WHRN, WNK2, WNT1, WNT11, WNT2B, WNT4, WNT5A, WNT7A, WNT7B, WT1, WWC1, XBP1, XDH, XPO1, XPO4, XRCC6, XRN2, YARS1, YIPF6, YJEFN3, YRDC, YTHDF2, YWHAB, YWHAE, YWHAG, YWHAH, YY1, ZBTB16, ZBTB38, ZBTB7A, ZBTB7B, ZBTB7C, ZC3H12A, ZC3H18, ZDHHC6, ZFP36L1, ZHX1, ZHX2, ZIC3, ZNF268, ZNF451, ZNF516, ZNF541, ZNF658, ZNF675, ZNRF4, ZRANB1, ZSWIM2, ZW10, ZWINT
